Paper: PMC8979002
Source: Rummagene, which extracts columns of genes from supplementary tables. Genes are given as human symbols even where the study used another organism, and not in the table's order.

Column: Table2.XLSX-List_of_DAPs_ANOVA-Unnamed_2
Caption: Click here for additional data file
Genes (1022): DDX39B CISD1 FLNC NUP155 TMED3 RAB3GAP2 GNPDA1 ST13 GOLGA2 GDAP1 RNF114 NUCLEOLIN RPS9 RPRD1B AP2B1 PRKAR1A ATP1B3 RTN4 MCM7 TXNDC5 HNRNPA1 NOP56 ZC3H15 DYNC1LI1 EIF5 GK MAP4 LASP1 ARMC10 RAB9A BLMH RPL5 EIF3M RPS13 SNX18 EIF4ENIF1 GOLGA3 SLC2A3 STEAP3 YWHAQ MYH10 RPL18 CSDE1 GAR1 BMS1 MYO1C PBDC1 CPOX KRT7 GLIPR2 CBX5 GOT2 RPL8 CAPRIN1 BAIAP2 KRT8 TMEM120B YARS1 S100A16 DDX18 CTPS1 CISD2 RAB1A SF3A3 PAFAH1B1 GLA CAPNS1 RPS18 SEPHS1 SRP72 CDC5L UTS2B RPS28 DNAJB11 XPO1 GPAT3 SOD1 SND1 MEAF6 SSRP1 RPL17 SSB RBM4 MOV10 MICOS13 CCT8 OCIAD1 USP28 TDRKH PLA2G4F DLST DAB2 PARP1 ACSS1 RAB35 ALYREF DPM3 HDGF SURF4 PUDP FMC1-LUC7L2 PEPD CDK5 CNN3 ANO10 ACTB SRSF7 TKT PRPF19 SFXN1 PPA1 FMNL2 CLIP1 STRA6 TMEM63B HSD17B1 SEPTIN9 REEP5 LSM14B RAB5A RPS17 TMX1 SEMA3B TLL1 ACIN1 IDUA HK2 PSIP1 LARP7 PRPF6 CMPK1 SMC1A PRPF8 ETHE1 DYNC1I2 PSMC4 STK24 PDIA3 CLIC4 SLC34A2 RPL11 ABCB1 COBLL1 TOP1 SUPT5H HNRNPR HSPA8 PROM2 PCBP1 EIF4G1 FAM169A TSFM RAB2A UROD RPS6 FSCN1 CAPZA2 RPS25 BCAP31 GLDC EEF1A1 CROT TCOF1 GFPT1 ECI2 PSMD4 SMC2 CKAP5 CCAR2 GNG12 OGDH GPCPD1 LAMP1 CPNE3 ZP2 NACA GPRC5C APOE HNRNPH3 SCYL1 CNOT12 RAN HNRNPDL DNAJA4 GDAP2 RCC1 LETM1 PUF60 SAE1 TOLLIP SLC3A2 PPIB SEC22B PLBD2 MYO1D POLR2E ATP6V0A1 FUCA1 RPL10 LLGL2 RPLP0 STAT3 NUP62 ERGIC3 WEE2 GLB1 PLEKHG1 PYCR2 GART ATL2 PAMR1 CHCHD6 KPNA2 FLOT1 DEK CD109 PATJ BCL2L13 MTREX MFN2 NIFK STRAP FASN MARCKSL1 EPN1 MYH9 CSTB LRRC47 HNRNPF KPNA3 RANGAP1 RMDN3 FUS FMR1 DDX27 LRPAP1 UPF1 CNP SF1 H2AZ1 MANBA SPOCK1 POR TRMT10C COPA HMOX2 FUT3 LZIC SRM IPO5 H2AC21 SYMPK HMGB1 MIF HNRNPA3 CHP1 ARG2 RCN2 BCAT1 ADAMTS5 NEU1 HSD17B12 BTD UHRF2 CYB5A PDLIM1 DDX17 CRAT ACCSL EIF4H TMEM168 DNPEP OSTF1 DDHD2 ACAA1 SLC25A22 TRIM28 ACSL5 HSPA6 CLIC1 DSG2 RBBP4 RPS2 RPL14 RNH1 SERPINA5 CCDC6 PPIA AGRN H3C13 ILF3 RABGAP1 ITPK1 YWHAH XRN2 SF3B1 LRP2 LMAN2 RTF1 EWSR1 HEXB IGF2BP3 KRT18 HSP90B1 OSBPL3 RACK1 MESD H1-3 LGALS7 DDX21 PGD FEN1 DHX15 CTSL SLC25A1 EPB41L5 PALM3 UBE2H USP48 METAP2 EIF2S3 SCARB2 ACTR1A SARNP PMM2 ANXA4 AGPS PIWIL3 PTK7 AFG3L2 LMO7 OPA1 SPTBN1 TPM1 PITPNA NUDT21 HACD3 MAPRE1 LIG1 AHSA1 GAS6 RPL7 BCKDHA IGF2BP2 GATD3 PDIA5 CAPG SARS2 SUN2 OLFM4 HNRNPA0 HNRNPM GOLGA4 ACP5 MACF1 SNX5 UBA2 HNRNPAB HSPG2 RBM12 CPSF7 ACSL3 PIGS RAB5B OAT AP3B1 TMX2 ETFDH TOMM70 RPSA SLC25A12 PLXNB2 DDX3X MYBBP1A EIF3L PARP16 ERGIC2 AP3M1 SH3BGRL2 S100A14 HSPA1L PDIA6 MCM3 PHB1 IDH2 MYO1B RPL7A ATP6V1D GLUD1 MAPK1 ISCA1 CYB5R3 EPS15L1 RAB1B CGREF1 GAPDH RPS12 SLC25A31 DHX9 LGMN FLNB HNRNPU DDX42 ARPC2 H4C9 DPM1 TJP2 PPID ASTL DPYSL2 CLUH SIL1 PDXDC1 PIN1 SNRPD2 RAP2C ESYT1 CGN PGAM1 NUCB1 DECR1 PNN CANX SUPT16H SRRM2 EFTUD2 ALDH9A1 NASP ZP3 PLTP NAP1L4 OVGP1 LCN15 LAMTOR5 HSBP1 RPS4Y1 EIF4B UXS1 DBNL PITPNB PFDN4 EIF3A PKM NAA15 RBM39 NCLN ATP5F1A OGDHL PRXL2A RPS3A ZNF326 LPCAT3 LUC7L RPS24 MVP SERPINB5 PGK1 LNPK RPL24 SVIL ERLIN2 UHRF1 PTGR2 MARS1 NUP98 DYNC1H1 TAX1BP1 CAPN1 BZW1 APCS AK3 DDX6 SNX9 RPS21 RPL23 PRPS1 SNU13 SCFD1 SAFB2 RPS8 MSH2 ENPEP PDK3 PABPC4 RPL28 KTN1 RPS6KA1 ABCE1 RAB21 PLS1 DBI TCERG1 LRPPRC KHSRP RDH11 PCBP2 TXNL1 SYNJ2BP ARPC1A MTX2 PLIN3 RAB6A FSD1 MTX1 PDXK RALB DNAJC13 B3GNT3 SMC4 MCM5 CARS1 HADHA MSH6 DCPS ACADM DHRS4 MLEC ARPC1B TFRC LAMTOR1 ITFG1 TMED4 VAT1 CCDC47 CORO1C FKBP3 CAMK2D CXADR SCCPDH SQOR IDH1 OSBPL1A STX12 CBX1 XPNPEP2 NBR1 CFL1 LYAR RAB7A NOP2 SUSD2 GLRX MICAL2 PGRMC2 CIAPIN1 RPN1 PRPSAP1 AHNAK EIF3H FBXW7 ANXA2 HTRA1 HPRT1 NAGA ACTN4 NUP93 SARS1 CORO6 HSD17B4 NOP58 SF3A1 RPS27L TMEM205 PSEN1 PPIL1 P4HA1 UMPS CLTC RPL26 PLG SNRNP70 FUBP1 EIF2S1 CHD4 DDT HIP1 SLC25A4 RAB27A FAM3C NLRP13 CPSF6 MARCKS EIF4A3 ENPP1 SUN1 FER FKBP2 PFN1 STXBP1 RAB24 PCYOX1 PSMD1 RBBP7 NHLRC3 SNX1 RIF1 PDIA4 P4HB SBDS VKORC1 MRPL49 GPC1 ITIH2 MYOF FARSB RPL4 KPNA7 MOGAT1 H2AC19 SORT1 VCP VCL AP3D1 CAPS SLC25A15 CLGN COCH UBE2L3 AP2M1 STX6 KIF23 HMGB2 PLD3 SUB1 AKAP12 PRPF40A MYO5B PC ARL10 VAPB VAMP8 CFD SPG21 RTN1 ITM2B ARFGAP3 SRRT PA2G4 RARRES1 DRG1 ATP6AP2 PRDX4 TIMP3 EIF3E YBX1 USP9X RALY DHRS11 SOAT1 GLRX3 NUP58 NUTF2 SFPQ GM2A RUVBL1 PRELP FCGBP SHOC2 ACLY CCDC134 EXOG SLC39A4 RAB2B RANBP1 AHCTF1 U2AF2 SFXN3 PON2 ERP44 ANXA6 HSD11B2 RPN2 TMEM43 TBCB SPTAN1 CASP6 SGTA CAP1 MAT2A UBAP2L MRPS18B GOSR2 COPB1 HEXA PSME3 MICAL1 RPIA ALDH3A2 RANBP2 GTF2B BUB3 NONO NLRP8 HNRNPC PSMD9 PKP2 EIF4A1 NHERF1 PLAT NGLY1 CALD1 PAIP1 ANP32B WASHC5 SAFB EFHD2 ANXA8 EIF3C DHX36 EIF5A SEL1L RACGAP1 MRPS26 RCC2 CFH HADHB CDCA3 PDCD6 ACTN1 DCAKD CLINT1 SRSF2 RPL19 RPL3 ARHGAP18 LCAT SEC63 RPL30 YBX2 GHDC NDUFAF4 SERBP1 TOP2A RPL13A HSD17B11 THUMPD1 LUC7L3 GALM CEMIP ALDH6A1 RSL1D1 ZDHHC13 C1QBP IDH3A CKB EIF3D ANPEP CBX3 SRSF10 NMT1 RPS19 DNAJA3 SERPINE2 NUMA1 HSPA5 ACAD9 H1-2 GCDH BPIFB1 RPL27 OOEP CSRP2 RAB3D AMT RPS7 OGA AARS1 PTBP1 NDUFB4 NANS ERLEC1 GTPBP4 NSF SFXN4 ABCB7 TAGLN2 MOSPD2 TBL2 AGK FTSJ3 SNRNP200 GANAB IGFBP3 EEF2 HNRNPK ASL CS RPS5 MMUT MATN4 CLPX DERA S100B SLC25A20 SNRPA1 WDR12 HNRNPH1 VAMP7 SLC30A9 SNX2 RAB18 ATL3 AP2A1 SNRPD1 OPTN IQGAP2 MCM2 THBS4 ATP6V1H CARS2 VBP1 TES SRSF1 DPYSL3 MYO1E APEX1 MYL6 AAAS APMAP DHRS7B SLC1A1 RALA TOMM22 AGA OSBPL8 VAMP3 FKBP8 NARS1 SRSF6 RAB32 AFDN ABCF1 COPB2 MTHFD1 AIFM1 TPM3 SIAE LAP3 SMPDL3B NAALAD2 ITGA5 HNRNPL HNRNPA2B1 SORBS1 CALU NIPSNAP1 EPPK1 SNX27 PACSIN2 CHID1 LUZP1 MYL9 TRIM32 AKAP1 MYO5A THRAP3 TXN RAB10 QARS1 PDXP SACM1L TUFM APOA1 G3BP1 RMDN1 SRSF3 GRSF1 KIF2C GOLPH3 STOML2 ERP29 TPM4 ANP32A ATXN2L RPL13 MATR3 ATP2C1 ABHD12 HSPA2 NPEPL1 DNAJC10 PSMC3 MCM6 MRPL12 MCM4 GORASP2 SNW1 MAP1B HDLBP NAPG GDI2 PABPC1L PTCD3 MAGOHB ATP1A1 ATP6V1B2 ILF2 IGFBP5 ITPR1 SEMA3G PPM1G TJP1 GPLD1 RAB3C LDHC SYNCRIP MRPS27 EIF3I SLC25A13 GFM1 FN1 B4GALT4 TPM2 PPP2CA ERH LMNB1 SOD3 TACC3 CNPY2 TALDO1 MRPL11 STAG2 MTHFD1L NOLC1 PRKCSH HEATR1 NDC1 TOM1 EIF2S2 PLPBP PICALM RPS27 MFGE8 GPD1L FLOT2 AK4 RPS20 SRI NUDC PTGES3 EPB41L2 LGALS4 SCP2 TMEM106A PCYOX1L CYCS ERGIC1 PPME1 AURKA HNRNPD UGGT2 ATP8A1 PARL DDX39A ALDOC MRPS31 RPS3 GOSR1 RAP1A A4GALT STT3B EIF4E PEX3 MTHFD2 STX16 CSN1S1 CACYBP CDH3 NTS HSPA1B TLN1 DNAJC3 SDCBP SRSF4 MTCH1 SCYL2 COL2A1 SF3B2 RPA2 SLC25A24 SCPEP1 IGF2BP1 SHBG VCPIP1 HNRNPUL2 TMED10 TRAPPC8 IDI1 CDH1 CD2AP NPM1 PGS1 VNN2 RETREG3 RBMX PABPC1 GRB2 RPL10A RAB6B MTDH DNAJC9 HBS1L CCNI2 CCDC50 METTL26 YME1L1 SUCLA2 EIF3B HEBP1 G6PD IMMT DDX5 RPL6 HSPA4L NDUFV2 DTYMK TXNRD1 RRBP1 ETF1 HYOU1 ZW10 SF3B6

Column: Table7.XLSX-STRING_PPI_network_details-Protein-protein_interaction_network_of_differentially_abundant_proteins_between_the_Compact_Morula_and_Blastocyst_stages; Table7.XLSX-STRING_PPI_network_details-Unnamed_1
Caption: Click here for additional data file
Genes (237): UBE2N NUMA1 MRPS18B TPM1 DBI SLC25A22 HYOU1 DPYSL2 TLN1 UPF1 NUDT5 CPSF6 SORD BCAT1 GOLGA2 ACTN4 FAHD2A PCMT1 PPT1 PPA1 KRT2 KRT5 FASN MIF PSMD9 ATXN2L GALM WARS1 CLINT1 RANBP2 ETHE1 PKP2 PEPD MYOF GORASP2 SNX2 MAT2A PAFAH1B1 PUDP STAT3 TJP1 RPS5 DHRS11 SERBP1 CKAP5 SARS2 PRPF6 ANP32B GCC2 ANXA1 PLS1 CSRP2 SNX5 NANS F2 TBCB PARL VCL EWSR1 PLPBP G6PD CLGN AARS1 SQOR PRPF8 CAP1 SERPINB5 ENPEP UBA2 PFDN5 PDCD5 SAE1 PPME1 PDXK SERPINA5 ALAD CBX1 GFM1 IDH2 CLIP1 STRN ACSL5 HMGB1 CKB ACLY GUK1 DYNC1H1 CDC42 COBLL1 DTYMK HSD17B12 STUB1 HNRNPUL2 DEK RTF1 HSBP1 LARP7 ALDH9A1 SNRPD2 S100A16 SNW1 TOMM22 PDIA5 FLNA TPM2 SRI STK24 HEXA SLC25A31 AGA PCNA GLOD4 SEPHS1 PSMB5 S100B GNPDA1 PGAM1 MANBA TJP2 RPIA PBDC1 RAB6B AK4 CGN CMPK1 YWHAH TXNDC17 PPID MCM4 LRPAP1 DSG2 CIAPIN1 GLRX3 UBAP2L PDIA4 GPD1L CAPNS1 RPA2 GOT1 CLIC1 DCPS SNX18 CBX5 WASHC4 MCM2 VBP1 MDH1 PTGR2 KRT1 ERLIN2 AP2A1 DECR1 MSH2 HSD17B1 EIF4E LSM5 FEN1 FMNL2 ASL ATP6V1H MRPS26 OTUB1 SRRM2 BTD LAP3 XPNPEP2 LGMN GLA PPP2CA TPM4 TSFM PTK7 NUTF2 TMEM126A GLUD1 PC NAALAD2 AHSA1 PPIL1 BAIAP2 NIF3L1 SNX9 ALDH6A1 CARS1 AHCTF1 SUCLA2 ACSS1 IDH1 NIFK PGM2 GK NME1 SCYL2 WASHC5 EPS15L1 DHODH TARS1 PDLIM1 UBA1 FLNC SRM PDXP IPO5 ANPEP ACADM MMUT TXNRD1 MAPRE2 GPX4 PIN1 STRAP USP5 PTCD3 TMX3 UBE2D3 ANP32A KPNA3 FLNB SCP2 MCM7 CACYBP MCM6 ARG2 DBNL UBE2L3 GRB2 UGGT2 ACTR3 NASP DYNLRB1 PICALM PACSIN2 MAPRE1 GDI2 RPS6KA1 ARG1 UMPS

Column: Table1.XLSX-List_of_proteins_with_NWS_2-Unnamed_2
Caption: Click here for additional data file
Genes (1867): TCEA1 SRRT CGREF1 PFDN6 ZP4 POLR2E DYNLRB1 RNH1 DCAKD SRSF7 DARS1 ADSS2 PFN1 UGGT2 TOMM70 SOD3 HSPA2 SCPEP1 RIF1 RPL24 SQOR PRKCSH SF3B3 CCT4 CCT3 GLDC DEK CYC1 SEPTIN11 SERPINB6 PRDX4 ALDH7A1 TCERG1 DERA RPS6KA1 OGDH TXN GSTP1 NONO RAB5A PSMD6 BAIAP2 BCL2L13 SNX9 LASP1 CAPG TRAP1 RSL1D1 NUP62 SF3A1 KARS1 CSNK2B CCT7 PRPF19 KRT2 COX5B CMPK1 NOP58 NEU1 LAMP2 LSM14B BCS1L CORO1C SLC39A4 PCBD1 DNAJC7 G6PD GSS CDC37 ATP6V1A DNAJA3 DNM2 ARPC1A ARCN1 LAMP1 XPNPEP1 STX12 USP5 FLNB TF STMN1 RPS7 PCCA MICAL1 ANPEP RCC2 DSP SEC22B RPA2 IDH3G VNN2 HEATR1 GARS1 HSP90AB1 ZNF326 MTHFD1L ARPC5L ATP5F1C CPSF6 AGPAT5 NDUFB10 PHB2 HSD17B4 WEE2 STX3 AAAS DDX27 NUDC FGG PPP2R1A EFHD2 SLC25A31 DNAJC9 EIF3J TOMM6 RAB11A LRRC47 CDK5 RAB2A MCM5 EIF3F ITGA2 PGRMC2 ITFG1 RTF1 IFI30 UQCRC1 TXNDC17 ACTR2 FBXW7 GOLPH3 KIF5B LUZP1 RPIA POR ECI2 SIL1 NUBPL CKAP4 NTS USE1 CAPZA1 SAFB STK24 MYH10 SCN2A CPOX EEF1E1 PFDN2 WASHC4 BCKDHA CREG1 ALYREF YME1L1 AHSG SFN SLC1A1 SAMM50 SNU13 RAB5C EIF4G1 PBDC1 TIMM21 ITPK1 NPM2 RBMX PSMD2 PDXK CCT2 SERPINC1 ZP3 CCDC6 UBE2D3 NUP43 GSTM1 CALU PLA2G4F GNB2 RAB8A NCLN PARP16 NBAS SLC25A15 GPC1 LRPAP1 SCFD1 C3 RTCB PSMC2 ERLIN2 ITGA5 GNAI2 PGM2L1 CHCHD6 DCTN1 FUT3 RACK1 CCNB1 ACAD9 EPPK1 GNPDA2 YBX2 CNPY2 NDUFS2 GRSF1 ACSL5 PSMC3 SEPTIN7 HSPA1L CSE1L PSPC1 ATP6V0A1 ALDH9A1 DNAJC3 NOP2 CTNND1 GOT1 PTBP1 RAB27A SCYL2 KHSRP NDUFS7 SFXN1 DYNC1LI1 CYB5R3 PLIN3 SUCLG1 TMEM205 PICALM DYNLL1 SAE1 EIF1B PPP2CA APEX1 MRPS18B PHGDH BAIAP2L1 ATP6AP2 HK2 STOML2 GPRC5C METAP2 SSBP1 BAG6 GPAT3 RPL27 WASHC1 PIGS TCAF2 FABP5 GRP SNRPD2 FCGBP DHODH SERPINA1 BMP15 RPL4 SMC1A VRK1 SERPIND1 GLMN P4HB HYOU1 HSPG2 MAPRE1 TOP2A BCAP31 TIMP2 B3GNT3 RPS13 PPP5C PNPT1 ALAD PALM3 ACTG1 AURKA NIFK SCAMP3 MAN2B1 NACA XRN2 ACCSL PSMC6 PARK7 YWHAH MOGAT1 GSN ORM1 EDC4 TIMM8A SDHA HADHB ERGIC2 NTPCR EEF1D RPS3A PTCD3 CARHSP1 ALDH3A2 PITPNA LUC7L3 PCMT1 PKM SORBS1 WARS2 TRAPPC12 TPD52 RBM4 ETFDH PRPF8 COPS4 PSIP1 PUDP ATP6V1D FDXR PCYOX1 NUP93 AFG3L2 OLA1 STX6 UBE2N THUMPD1 RTRAF RAC1 CENPV RASA1 VDAC3 DHX36 SRPRB DDX46 CLTC APMAP CASP6 NDUFB5 TUBA1C SNX27 CLU HSPE1 ASTL QSOX1 HNRNPC SF1 EIF4ENIF1 ATP1B3 PCYOX1L RAB11B RPL7A LAMTOR5 TIMM13 BET1 RCOR2 LZIC DDX39A UHRF2 SF3B2 PLIN2 PABPC1L C7 LDHA HEXA NAXD EIF4A1 PNN PPP2R5D RPL13 VBP1 AIFM1 ACSL1 REXO2 S100A16 CDIPT ATP5MF PRELP NDUFA2 LGALS4 RPL6 RAB2B TBCE RDX RPS15A DHX9 VTA1 KRT7 MYO1B SIRT5 EPS15L1 DHRS7B DDX18 RAB3GAP2 GUSB FTSJ3 KRT1 PSPH MTAP COPB2 AK3 SUPT16H RPLP1 TLL1 PRDX6 ILF2 TXNL1 OSBP TPP2 PTGFRN CAPN1 PTRHD1 ATP1B1 NASP RARS1 SF3B1 TRMT10C IQGAP1 FKBP3 EPB41L2 ATP2B1 NGLY1 NOLC1 A1BG ATXN2L TPM1 CYCS DLD SEMA3B GCDH HNRNPH1 SHMT2 RAB6B EIF3B ARF5 ATP5PF SRSF10 VAPB EEF2 CIAPIN1 TFG RIDA LIG1 VCAN RPLP2 HNRNPUL2 DCPS PCCB MSH6 TOM1 RPS28 UMPS PTGR2 LSM4 MTX1 ACTBL2 FMR1 PGLS GLB1 PSME3 NAGA HMGB1 CSRP2 TDRKH RPS8 ABCF1 NUDT16 RPL26 HSD11B2 PRKAR2A STX7 UCHL3 MMAB MRPS31 GPCPD1 CLINT1 RAB1A UBE2H SLC25A12 EIF3E TOMM34 PSMD9 ELAVL1 FLOT1 KPNA2 CLGN EIF3M RDH11 RPL8 APOO RPL22 SALL4 PDIA6 NAA15 MYBBP1A CPQ DPM1 KIF23 NDUFA5 UQCC2 RPS2 VAT1 CSNK2A2 COL2A1 OGDHL PDHB HSPA9 P4HA1 RAP1B PSMA1 SNX2 TMEM106A SPTBN1 SERPINF2 NDUFA9 SELENOF CBX3 CHCHD3 TUBB DDX42 CRLF3 NLRP2 UGP2 PGAM1 ARF4 PDIA3 PC ARG2 LMAN1 LETM1 CYB5R1 LNPK RAP2C RAD23B SLC30A9 ETHE1 KRT5 PLEC RTCA IGSF3 SNAP29 RAB5B SYNJ2BP OSBPL8 PCNA EPCAM GK ACTN4 CTTN ITM2B ACLY SUSD2 UBAP2L C4A IMMT HNRNPK ATP6V1C1 NUP205 TRIP12 PGRMC1 LMAN2 GART FMNL2 MACF1 PPIB SLC16A1 FN3KRP XPNPEP2 AHCY ATP5PO TOLLIP SRP68 MYL6 SKIC8 FUCA1 APCS RAE1 UPF1 HNRNPM C9 MYO1D SRI OXSR1 UBA2 SERPINE2 ITIH1 SYMPK AP1B1 MTFR1L PROM2 TMPO ANKFY1 CROT FAM169A TUBB2B GATD3 PGS1 GPX1 PSMD3 NDUFS6 PLAA OPA1 SNX1 ENO1 CCZ1 IDH1 H1-3 GNB1 ATP5F1B PPP2R2A DSTN ETF1 ERO1A PARP1 PLD3 EMID1 PEBP1 MRRF EIF1AX PDAP1 GOSR2 HMGB2 CEMIP SLC25A20 SMC3 KIF20A PRDX3 GM2A NUP98 AP3D1 KPNA6 RPL7 KRT28 AARS1 LONP1 SARS2 ENPEP DPYSL3 KRT24 PDHA1 PSMB5 ESYT2 CCDC47 PGD CPS1 FSCN1 TUBB6 CYFIP1 PSMD14 FARSB FAM114A2 SEC24C LLGL2 SKP1 PLAT SNRPF GSTM3 GLA CA2 CPNE3 GRHPR TSG101 HAPLN3 RPS10 SLC3A2 GRB2 PADI6 BPIFB1 CNN3 HSPA4L CHID1 MIF RPS20 PABPC1 STT3B TKT GALK1 SDHB PLTP TPPP3 H1-2 TGM1 NCKAP1 H3C13 OAT SMPDL3B RHOT2 SERPINA5 EIF4A3 UGGT1 RTN1 NPEPPS TCP1 SON HNRNPA3 AHNAK NIPSNAP1 UBE2L3 OCIAD1 SFXN4 PA2G4 HNRNPF CYB5A CTSL HTRA2 VWA7 PSMB3 DDX1 SLC25A13 TECR TLN1 PDCD5 MCM4 GLIPR2 TIGAR SEPHS1 HPRT1 BLMH CLTA ARF1 GPX4 RAB6A PATJ VAMP3 EIF5B NHERF1 RCN2 ATP5F1A DNAJA2 HEBP1 ST3GAL4 PCBP2 IQGAP2 ALDH2 VAMP7 A4GALT EMD SSR4 NDUFA10 DYNLL2 CAT AFDN FKBP4 MICOS13 CAND1 WDR12 HSD17B10 SEC63 MFN2 LPCAT3 CPT2 NAP1L1 TBCB GTPBP4 ZC3H15 DDX19B ARHGEF37 LYAR COPZ1 DDX17 MCM2 RAB32 HSPA4 SNRPG FN1 RETREG3 CAMK2D CISD1 TNPO1 OLFM4 RPL11 EZR PRMT5 SUPT5H NUP155 APOE COQ3 ATP6V1H ERGIC1 PDXP MYO5A EEF1G IDI1 ANXA11 RPS19 SLC25A10 DBT CD109 CACYBP CANX TXNDC12 GOLGB1 FGA MT-ATP8 MMUT VPS37C PKP1 RPL19 CLPX ARL8B ABCB7 LMNA IMPA1 ACO2 OPTN CHMP5 AP2M1 GAPDH GFM1 STXBP1 ACTC1 WDR5 FEN1 PPA1 CUL3 A2M IGF2BP3 HNRNPDL RAD50 PKP2 DDX6 YWHAB GPD1L PLBD2 ZDHHC13 HPX SRSF1 DLST FLOT2 CHMP2A IST1 DDX5 PISD CD58 HSPA8 SEPTIN2 UBC HTATIP2 AKAP12 ACADS TAX1BP1 SYPL1 PDXDC1 ANXA5 YARS1 ST3GAL1 DCTN2 TRIM28 SMS TRA2B PSMD7 FKBP8 CNOT12 KTN1 GPM6B MYCBP HNRNPA0 GCC2 PMM2 TRIM32 PLXNB2 SRP54 PSMA3 CCT5 S100G CALD1 MFGE8 EIF5 ABHD10 ABI1 CDH1 AP2A1 DPM3 SCYL1 RNF20 GFPT1 ARL2 ATP6V1B2 ARFGAP3 SHTN1 KPNB1 MIA3 SHOC2 SEL1L ACADSB APEH KNG1 CORO6 NDUFA8 SLC2A3 AGRN SEPTIN9 USP48 ALPL NBR1 WASHC3 NIT2 IMPDH2 SRSF3 SYNCRIP AP3M1 DECR1 PSAP NDC1 GDI1 AMT SRRM2 GORASP2 OSBPL3 CTSA PDK3 MIMS1 VCL NUDT21 TLL2 ZW10 ITPR1 GCLC NLRP5 HK1 COPB1 VKORC1 UBA1 PYCR2 TARS1 SFXN3 NUP133 CCDC22 HBB ASNS NDUFS3 LSM5 RPL17 PI4K2A PSMD11 LARP7 SARNP RPS25 ATP8A1 SEC13 LGALS3 QDPR RAB10 MSH2 TMED3 PRPF40A ATP5PB CCNI2 NUCB2 VCP RAB3IP ACTR1A DTYMK VARS1 DAB2 ERP29 GOSR1 SSRP1 VTN TMEM14C H1-1 PODN MMAA LFNG ACADM SFPQ SPOCK1 RPL10 MAT2A NDUFB4 AGT LUC7L FDPS CDK1 AHSA1 ST13 DDOST EPB41L5 STAG2 COPG1 NLRP13 TMED4 ACAT2 ATP6AP1 SNRPA1 KIF15 DHRS4 VDAC1 ADA TAGLN2 LMNB1 KPNA3 LIPT2 ASRGL1 SNX18 GLRX LMNB2 HMGCL TPM4 CRYZ ITIH4 RAP1GDS1 RALB PDIA4 AP2B1 PACSIN2 HSPA1B ACAT1 NFS1 PYCR3 SEMA3G SDCBP RARRES1 ACSL4 SF3B6 HSPB1 NUTF2 TPP1 HNRNPA2B1 RPS21 PLG THBS4 PABPC4 BANF1 TCL1A CFD STUB1 ACAA1 DNAJB6 SAFB2 NUDT15 MTFR1 TFRC POLDIP3 SET RPLP0 PLEKHG1 FKBP1A PSMA7 WASHC5 LGMN AK4 MEAF6 RHOA ERH SEMA3A PDIA5 LCN15 IDH3B TTC19 NUMA1 RAB14 CLUH MCM6 DBI RAB21 DYNC1I2 CLDN6 CTSB MRPS27 ATIC F11R RBM12 GUK1 RNPEP HBS1L PITPNB ATL2 MAPK1 PALS1 SLC1A5 FLNC DNAJA4 RPL28 PON2 SVIL PPME1 CAPRIN1 RTN4 METTL26 LCAT PSMA6 RPS6 CNDP1 EIF5A TBL2 HSDL1 PTGES3 COMMD9 GNPDA1 KRT10 SUN1 DHX15 NDUFV1 BUB3 UROD ATP11C FLNA SPG21 CCDC134 PPM1G PLOD1 PCBP1 TPT1 BSG FH STAT3 YWHAE COX7A1 EIF4B FTL TMEM160 CSDE1 KRT18 VTI1B EHD4 MTDH KPNA7 HNRNPA1 CAP1 AKAP1 MRE11 TPI1 TMOD3 PUF60 MYOF GLOD4 HADHA FER ILF3 BNIP1 JAGN1 PLPBP RPL27A GANAB CTNNA1 MARCKSL1 CLIC1 MARCKS ARHGAP18 TUBB3 PRDX5 STRN KRT19 AK2 PGM2 LARS1 JUP NME2 GHDC DNAJC13 LAP3 DDX3X SLC25A1 RMND1 ACAA2 GAR1 DPEP1 AKR1A1 RPS11 PNP RUVBL2 CARS1 CRAT TMED2 CS MTREX NARS1 TPM3 KGD4 EEF1A1 SUGT1 SEC23A DDX39B SRP72 CTH RAB24 RPS27 BASP1 UHRF1 SH3BP1 HDLBP GDI2 CPT1A RANBP2 SNRPD3 SOAT1 CHMP4B PPP1CB AKR1B1 UBQLN2 IGF2BP1 SEC31A ESYT1 STRAP TJP1 LZTFL1 CUL1 SNRNP200 SAR1A IGFBP3 H4C9 CGN BZW1 GSPT1 ARHGDIA LAMTOR2 RACGAP1 CXADR SPON2 STAT1 RPSA ELOC CHST14 PPIL1 DDHD2 HNRNPL CBX1 PHB1 PSMA4 MCM7 DBNL TMX1 NPEPL1 ARG1 PTMA H2AZ1 SRSF6 HINT2 PDE12 YWHAG PAMR1 MYO1C ERLIN1 RABGAP1 MT-CO2 AKR7A2 PFDN4 TMED10 CD81 NDUFAF3 RBM14 RALY RPL18 SRM S100B GRPEL1 FUS UQCRFS1 SRSF4 PRDX1 HMOX2 HIBADH VPS35 NAALAD2 ACP3 ANP32E NUCB1 GNS ACSL3 MRPL11 FBXW11 SNX5 TM9SF3 TTR RMDN1 GPLD1 RPL10A ATP5PD ARPC5 GGPS1 CP CAND2 ARFIP1 MYH11 LSM1 DAG1 SUB1 USP7 NLRP14 OCM NSF RAD21 ACADVL EIF2S2 COPE C1QBP TACC3 TBCD CDCA8 RCC1 TIMM44 TUFM BCAT1 ANXA6 ATP5F1D NAP1L4 SLK ENPP1 FGB OGA SCP2 PTGES2 RAB35 MICAL2 FMC1-LUC7L2 TTLL12 AGA C5 TMEM126A LMO7 RBBP4 WARS1 ERGIC3 TUBB2A PSEN1 BTD AHCTF1 PSMD13 SH3GLB1 ABHD11 PRKAR1A DNAJC10 ARMC10 CKAP5 RPN1 EFTUD2 ACTR3 NCSTN MTX2 KRT8 INPP1 MARS1 MTCH2 GOLGA3 HTRA1 TUBA4A ANXA1 CDC5L ACP1 DNAJB1 DNAJB11 IARS1 GBA1 TAGLN PEX3 KIF2C NDUFV2 TMEM63B NNT GPI RPL5 DNAJA1 TJP2 ANP32B SLC25A22 RPS16 APOA4 NUP58 CD2AP MOV10 CAPS ARMC1 PDHX ALB CSN1S1 RBM3 WTAP DPYSL2 DLAT HIBCH ESD ATOX1 CARS2 CCAR2 APOA1 XPO1 SH3BGRL2 PEPD USP9X GNG12 PFDN5 UFM1 TPM2 TOMM22 CPSF7 MYO5B NDUFS4 CCDC50 MSN API5 RBBP7 RPS17 SRSF9 RAB3D CDCA3 HSPA5 MATR3 RAB7A DDX21 RPRD1B ITGB4 PPIA PSMB4 CALR RHOT1 NDUFAF4 KRT75 TAMM41 ATL3 ATP5ME NDUFA13 MAGOHB DNPEP IVD TFAM GYG1 TLN2 CAPZA2 EIF3L TCL1B HNRNPH3 EXOG SPTAN1 FABP3 NANS EEF1B2 LPL HADH RAB1B UQCRB PRXL2A CHD4 SCARB2 IDH3A QARS1 NADK2 CCT6A ALDH1A1 RPL23 CCDC127 NIPSNAP2 RPL3 ACIN1 FSD1 HNRNPU RPS12 BMS1 DHRS11 CSTB RPL30 TIMM50 SNRPD1 ATP6V1G1 TMED9 ALDOC REEP5 PSMB6 SND1 SLC25A6 HACD3 COPS3 NMT1 GDAP2 THRAP3 NPM1 PDCD6IP ATP6V1E1 RAB9A MRPL12 OTUB1 EPN1 TLE6 ANXA2 TARDBP RPL13A BPGM NPNT LGALS7 TES TXNRD1 EIF3A EGFLAM S100A14 TIMP3 RRM1 GALM HNRNPD NUCLEOLIN ERP44 UBFD1 TMEM43 GOT2 DDT NDUFB9 TXNDC9 DTD1 ADSL GDF9 ACO1 EIF3D ABCF2 TXNRD2 HSPH1 SCCPDH OOEP SRSF2 ADAMTS5 CCDC93 NAPG ACTN1 GLUD1 LRRC57 ALDOA SMC2 PPT1 GGCT ARPC1B CTSD ZP2 CDSN HSP90AA1 DRG1 VIM HSP90B1 UTS2B CFH LGALS1 MTPN PTPA WDR1 SELENBP1 SF3A3 PSMB2 TMEM168 LRP2 NDUFS1 GPX3 MOSPD2 CTPS1 ABCB1 HSD17B12 GNA13 PRPSAP1 DSG2 EWSR1 AP2A2 NOP56 SSB DENND10 LRPPRC NDUFC2 NHLRC3 TSTD1 GSR HIP1 NAPA PSME1 COPA EIF3I SLC25A5 TM9SF4 CLIP1 SURF4 ATP2C1 FAM3C ALDH6A1 NSFL1C SORT1 SLC25A24 LDHC AIMP1 EIF4E SLC27A4 TOP1 AMBP ITGAV SERPINB5 SERINC1 CMTR1 MYL9 HSD17B11 COBLL1 PSMD12 NDUFAB1 NAXE ATP6V0D1 PAIP1 DNAJC5 GDAP1 PTK7 ACSL6 IPO5 RPS27L RANGAP1 CYB5B CDC42 CSNK2A1 LAMTOR1 B4GAT1 PHPT1 TALDO1 MESD C6 SHBG GAS6 MRPS25 DYNC1H1 VAPA CCT8 B4GALT4 WDR77 GAA RPS9 CZIB PIWIL3 NUDT5 TRAPPC8 VCPIP1 RANBP1 PSMD5 ITGA6 CBX5 ISCA1 PAFAH1B1 ECHS1 ARPC4 SUCLA2 NIF3L1 SLC25A4 ATP1A1 COPS5 ABCE1 TXNDC5 GLO1 TSFM VDAC2 U2AF2 IARS2 CTNNB1 GCAT AGPS RPA1 FUBP1 TUBGCP2 EPRS1 CKB ISYNA1 TMX2 ARL10 RPN2 ME2 RAB3C PRPS1 RBM39 YBX1 ISOC1 STX16 SLC4A1 H2AC21 CFL2 NUP54 RPS5 PDCD6 COMMD8 PPID COQ9 RRBP1 RPS18 FIS1 THOP1 GLRX3 RAP1A RPL31 RPS3 UBA6 CAPZB COPS2 ASAH1 HSPA6 SLC25A11 SBDS CFL1 USP28 EIF4H AP3B1 H2AC19 SLC25A3 STIP1 IDUA IDH2 PSMB1 KRT14 ACOT9 RPL14 SNW1 LRRC59 SLC34A2 GOLGA2 COCH IGFBP5 PRDX2 PGM1 NLRP9 G3BP1 TUBB4B MAPRE2 DSG1 HSPD1 RPS4Y1 MRPS26 GJA1 ME1 LSM2 NT5E RRAS2 ETFA RPL36 MTHFD1 POF1B OSBPL1A UTF1 EIF3H MYG1 SIAE COX4I1 MTCH1 EIF4A2 USO1 TMED7 LDHB F2 OVGP1 ANXA4 ABHD12 ANXA8 RUVBL1 TCOF1 TBCA MDH2 ANO10 FKBP2 CLIC4 TMEM120B YWHAZ FHIT ARF6 SARS1 MIX23 MTHFD2 PDLIM1 AGK MATN4 PSMD1 TUBB4A ITGB1 UBR4 MLEC KIF13B SORD ACSS1 FXR1 ANP32A RAN CNDP2 ETFB PSMC1 SNRNP70 PFDN1 EIF2S1 PSMC4 ERLEC1 CNPY4 FARSA GOLGA4 CFB RAB18 TPD52L2 GTF2B PIN1 SMC4 RNF114 CDH3 MAP4 NLRP8 EHD1 SOD1 PGK1 SOD2 HNRNPAB SUCLG2 ACTB ITIH2 IGF2BP2 ARPC3 TMX3 UCHL1 MVP TOMM40 CISD2 PRPF6 FKBP15 PARL COX5A H2BC15 MDH1 ACP5 EEA1 EIF3G MANBA MCM3 CAD TWF1 HNRNPR RMDN3 SERBP1 RALA HEXB SACM1L VAMP8 MYO1E EIF3C EIF4G2 OSTF1 HDGF CBR1 PAICS DNM1L EIF1 EIF2S3 ALDH4A1 DAD1 PSMD4 CAPNS1 TMEM65 MAP1B TGFBI KHDC3L MCAT HSD17B1 YWHAQ SMCHD1 SNAP23 HSBP1 PSMC5 ARPC2 GNAI3 FASN UXS1 RAB3GAP1 SGTA STRA6 MANF GPS1 PSMA5 GC COXFA4 UQCRC2 SUN2 RPS24 GMPS STEAP3 PFKL MYH9 PLS1 RPL18A MRPL49 ASL CHP1 ATP2A2 NPC1 CNP

Column: Table6.XLSX-STRING_PPI_network_details-Protein-protein_interaction_network_of_differentially_abundant_proteins_between_the_Morula_and_Compact_Morula_stages; Table6.XLSX-STRING_PPI_network_details-Unnamed_1
Caption: Click here for additional data file
Genes (65): MOV10 SNX2 RANGAP1 PSMC3 EIF4B CAMK2D MRPS27 SRSF7 NDUFA8 CLINT1 BUB3 GRSF1 RAB35 AHNAK ITGA5 KIF2C PTK7 PPP5C AP3D1 LAP3 FN1 PSMC4 MRPL12 WASHC5 ABCE1 PSME3 LUC7L3 LETM1 CHID1 FLNB CDK5 PDIA5 SSRP1 NDUFV2 LYAR KRT18 NUDC UGGT2 EIF3M RAB3C PYCR3 ATP6V1B2 PSMB5 EIF4H ANXA2 NACA DYNC1LI1 DYNC1I2 DHX15 EEF2 ATP6V1H COQ3 AP3B1 ATP6V0D1 KPNA6 MSH6 RACGAP1 PPIB MAP4 KRT8 SNX1 NDUFB5 HNRNPA0 EIF4G2 MAPK1

Column: Table5.XLSX-STRING_PPI_network_details-Protein-protein_interaction_network_of_differentially_abundant_proteins_between_the_8-12_cell_and_Morula_stages; Table5.XLSX-STRING_PPI_network_details-Unnamed_1
Caption: Click here for additional data file
Genes (147): RPSA HSD17B4 SDCBP RPL26 GFPT1 G3BP1 DDX17 MAPRE1 EIF2S1 MYBBP1A RPS3A CACYBP NTS PSMD4 TOP2A PLBD2 CCAR2 IDH3A PTBP1 HK2 RPL17 SNU13 SOD3 RPS21 LMNB1 NOP56 RRBP1 EIF3I EIF3A PARP1 EFTUD2 PABPC1 NEU1 RPL10A SON MTHFD1L RPS9 DDX39A RPL13 S100B DDX21 SAFB KPNA7 EIF4A3 RCC1 AP2M1 CLINT1 RPS4Y1 EIF2S3 CHD4 ACAA1 PCBP2 DDX5 NBR1 SND1 G6PD RBMX ALYREF NUCLEOLIN RPS6 NONO RPS8 HNRNPD SFPQ ABCF1 HNRNPL RPS27L RPL24 CDH1 ALDH9A1 HDLBP PA2G4 LRP2 PLG NAP1L4 SF3B1 NUP93 NACA FER HNRNPDL NPM1 HNRNPAB HNRNPM HEXA ILF3 RPL28 SRSF7 RSL1D1 RAC1 RPS18 FUS BTD LRRC47 H1-3 PC SSB RPS20 RPL7A EIF3D RPS13 RCC2 ECI2 OAT RPL8 AMT SLC2A3 H1-2 GOT2 SRSF3 FARSB CAPRIN1 SORT1 KIF2C GLB1 MMUT CDH3 KHSRP RPS19 EIF3G ERH PLAT RBM4 RPS24 EIF3L ANPEP YARS1 GTPBP4 RAB5A MATR3 RPS28 U2AF2 PPID RPL19 EIF4G1 RPL6 FHIT NME1 HNRNPU HNRNPK LPCAT3 ELAVL1 CCT8 NAGA EIF3CL MAPK1 ATP1A1 AGRN

Column: Table3.XLSX-4-6_vs_8-12_cell-Unnamed_2
Caption: Click here for additional data file
Genes (106): SUN1 TPI1 GOLPH3 HSPG2 PSMA5 GPC1 PATJ CACYBP NCLN GNB1 STX16 DDX6 PSEN1 HNRNPK SUCLG2 ABCB7 SOD3 MOSPD2 DDX3X EDC4 CAPS SURF4 DNAJC9 PPP1CB BCKDHA HYOU1 GFM1 OCIAD1 RPL5 GNG12 EIF4A1 IGFBP3 DNAJC13 STX6 SCFD1 CCDC6 SCAMP3 NUP133 CGREF1 STXBP1 SEMA3B CYCS RAC1 ARF4 SSB EPN1 ERP29 PLG CCDC50 MYO5B ARPC1A PTGES3 BCS1L GNB2 SNX9 PAIP1 OLFM4 ACP1 APEH PDHB CPT2 SEMA3G CHCHD6 ABCB1 ITPR1 DHRS7B SOD1 RAB6B CNN3 COX5B RDX DLST U2AF2 IQGAP2 RPS2 KTN1 RAB5A NUP93 HACD3 DNAJC10 COPA TCAF2 ARPC2 SVIL CAMK2D MYO5A FER IGF2BP2 RHOA IGFBP5 RBBP7 EIF4A2 EIF5B MYH9 MYO1B DECR1 DENND10 TDRKH LMO7 RAB3GAP2 ATP8A1 RBBP4 EIF3J SIL1 CCT7 FKBP8

Column: Table3.XLSX-8-12_cell_vs_Morula-Unnamed_2
Caption: Click here for additional data file
Genes (254): NUP93 FARSB RPSA RAB2A DDX17 LPCAT3 MIA3 EIF4A3 RPL26 GPLD1 RAB5A PTGES2 ACAA1 CFD LLGL2 MAPK1 RPL10A HEXA KHSRP RTN1 PARP1 G6PD SON RIF1 HNRNPAB RAB1B SNX27 CCAR2 PTBP1 HSPA1B EIF3A PLG LMNB1 RPS9 ABHD10 ANPEP DDX39B ERLIN2 EIF3C RPL24 NMT1 CXADR EIF2S3 H4C9 RPL28 RPL11 RCC2 PC YARS1 CACYBP TFRC COXFA4 RBMX H2AZ1 CAPRIN1 SDCBP RAB3C GPRC5C SLC30A9 NONO AP2M1 RPS28 RAB3D PLAT TOLLIP RPL13 PPID COCH SNU13 OLFM4 VNN2 CHMP2A ERH GTPBP4 IDH3A AMT EFTUD2 NUCLEOLIN FER SAFB RPS4Y1 HTRA1 SMPDL3B HSPA4L RPS13 FHIT RCC1 CEMIP EIF2S1 OAT RPL19 U2AF2 TIMP3 CCNI2 ACSL3 GPAT3 H1-3 BTD KPNA7 GOLGA2 FCGBP RPL17 SLC2A3 NPM1 PGD ALDH9A1 EIF3I CD109 MTHFD1L IGF2BP1 ACCSL HNRNPC RBM4 SORT1 MYBBP1A RPS21 PA2G4 ATP2B1 HSPG2 G3BP1 WASHC5 UHRF1 RAB6B TMEM43 VAMP8 ILF3 PDHB RAB27A NBR1 C1QBP GOSR2 TUBB2B SRSF7 CDH3 GFPT1 RPS27L MATR3 UTS2B H1-2 TMED3 LCAT EIF3G HK2 RPL7A RARRES1 DDX5 CCDC50 GOT2 SFPQ APCS RRBP1 SCYL1 ECI2 USP28 HNRNPU TOP2A MAPRE1 MYH9 HNRNPDL RAC1 ANO10 GNG12 YME1L1 RPLP2 NTS TRAP1 HSD17B4 SRSF3 GLB1 LRRC47 NEU1 NAP1L4 LCN15 NUCB1 MARCKSL1 ELAVL1 ABCF1 YBX1 HNRNPD LRP2 RPL27 DDX39A HSD17B1 RPS3A RPS20 B3GNT3 H3C13 FUS EIF3D CLINT1 SF3B1 RPN2 BCL2L13 CDH1 HNRNPK ARPC1A NAGA FLNB FUCA1 PDHX CCT8 ABCB1 HDLBP ALYREF FKBP8 SOD3 GPC1 ITFG1 MARS1 SSB RPS18 NACA FKBP2 HNRNPM HNRNPL NOP56 RPL6 OSBPL8 PAMR1 ATP1A1 HSPA8 COX4I1 MICAL2 HMOX2 EIF3L PABPC1 RAB24 EIF4G1 DDX21 RPL8 PCBP2 CHD4 RPS8 MMUT PSMD4 PLBD2 PCYOX1 S100B SND1 UGGT2 GAS6 TAX1BP1 AK3 AGRN FLOT2 CCT2 CCDC134 RPS6 RSL1D1 IDUA ARL10 KIF2C RPS24 RPS19

Column: Table3.XLSX-Morula_vs_Compact_Morula-Unnamed_2
Caption: Click here for additional data file
Genes (179): SARS1 ANXA2 VAMP3 RPRD1B LAP3 MESD SLC25A24 ERP29 XPNPEP2 DHX15 CORO1C CDK5 ENPEP TRIM32 CAPZA2 KIF23 HDLBP HNRNPK LYAR BCAP31 MRPS27 HSPA5 CYB5R3 RAB35 MOV10 ABCE1 DLD RALB PA2G4 PC AP3B1 DPM1 MYO5B ACCSL ATP6V1H PDIA3 HYOU1 NACA EPB41L2 PSMC4 EEF2 SYMPK PTK7 LIG1 P4HB LUC7L3 AP3D1 SSRP1 SRSF7 RAP1A PDIA6 SLC25A1 BLMH CCT8 MRPL12 PRKCSH KPNB1 LMAN2 PDIA5 EIF3M SCPEP1 MYO1E LASP1 HADHB NUP58 RACGAP1 MSH6 ALPL GAPDH NUDC GNG12 GRSF1 TJP2 MICOS13 RPLP0 H2AC19 RAB10 RAB11A KRT8 RCN2 S100A14 RAB18 RMDN3 PSMB5 RAB9A YWHAQ PSME3 CISD1 GANAB RALA TLL1 TUFM SNX2 TMED10 UHRF1 DYNC1LI1 DYNC1H1 OGDH CLINT1 FLNB RPL7 POR COQ3 AHNAK ATP6AP1 HSP90B1 ACSL4 CALR EIF4G2 HSP90AB1 LCAT DNAJA4 ATP6V1B2 CAMK2D UGGT2 PRMT5 MAPK1 NDUFB5 RPS4Y1 CXADR PSMC3 HNRNPA0 LETM1 OSBPL8 LRPPRC NSF FMNL2 ANXA6 SRRT HK1 RAB21 RTRAF TGM1 CANX KIF2C SEPTIN9 TMX2 PDIA4 SLC25A15 WASHC5 DNAJC9 SFXN4 VAMP7 RANGAP1 KPNA6 SUN2 NDUFA8 DYNC1I2 PPP5C EIF4B SND1 HK2 RAB2A DPM3 SNX1 QARS1 APEX1 ZP3 CHID1 MAP4 EIF4H HSPA4L ATP6V0D1 CAPG AKAP12 RAB3C CSN1S1 STX3 BUB3 PYCR3 NDUFV2 ITGA5 PPIB VCP KRT18 FN1 NDC1 EIF3L EIF4A1

Column: Table3.XLSX-Compact_Morula_vs_Blastocyst-Unnamed_2
Caption: Click here for additional data file
Genes (486): LAP3 HMGB1 ESD KRT75 ALDH9A1 SLC25A12 SRRT VBP1 SELENOF KRT10 LRPAP1 GPX4 GDI2 RPS11 CKB ASL GALM SNX5 RAB6B AKR7A2 RAB1B PEPD FDPS ARG1 SCARB2 UBAP2L MYOF HEBP1 METTL26 OVGP1 BAIAP2L1 DHODH HSPD1 MCM4 FLNC MYO5B NAALAD2 ANPEP GCC2 NOP56 CBX1 ANXA8 SLC25A24 UBE2D3 CISD1 BCAT1 DPM1 DHX36 AK4 HSPA1B PCYOX1L PARK7 FARSB CLINT1 ANP32B GK MYO1D UMPS PICALM CSRP2 SHOC2 RPL7 TMX3 DHRS11 DEK WEE2 ZDHHC13 DSG1 AGA EFHD2 TMEM14C MAPRE2 SKP1 MTHFD1 GLA PALM3 SERPINA5 AARS1 CDC42 PRELP PDXK PGM2 SNX2 ANXA6 FLNB GFM1 LCN15 SH3BGRL2 STUB1 SERBP1 NUDC PACSIN2 USP5 CCT3 RBM12 BAIAP2 AIFM1 DYNC1H1 SCPEP1 SACM1L ATXN2L MAT2A UBE2N OTUB1 CPNE3 CLIC1 TSFM HSPA1L ALDH6A1 STRAP MRPS26 PLPBP UBE2L3 ACTR3 STRN KARS1 SURF4 PDCD5 DCTN2 PDIA4 PPIA PPP2CA ARHGDIA SQOR CSN1S1 STOML2 MANBA EIF4E GOT1 GATD3 TCP1 YWHAZ PSMB5 GLRX3 TSTD1 NANS APMAP GNPDA1 GOLGA4 AGK FMNL2 CAPNS1 ITM2B MVP ATP6V1H SMS MDH1 ATP5F1A SNX18 OPA1 RPS3A SCP2 YWHAE ERLIN2 BTD YWHAH BLMH CDSN SCYL2 DPYSL2 PLIN3 PHB2 PPIL1 GRPEL1 EPB41L2 ALPL GORASP2 AKAP12 CBX3 HSBP1 GLUD1 RALB OSBPL8 HNRNPC CFL1 PTK7 SRM CTSD PCMT1 PLS1 RMND1 ACSS1 SARS2 RPA2 CLIC4 AHNAK BPIFB1 TAGLN2 TXN TPM1 CLU CLIP1 CARS1 MTCH2 MARCKSL1 HADHB TPM4 OSTF1 HSD17B1 GAS6 VCL SERPINE2 ESYT1 MYL6 TARS1 LGMN UHRF2 KRT8 PAFAH1B1 MFGE8 OGDHL GUK1 CRAT HSP90B1 ATP6AP1 EWSR1 PGK1 DBI COPB2 ETHE1 NDUFA10 PRXL2A P4HB RCN2 H4C9 SLC25A1 FSCN1 FH LSM5 ACTN4 KRT5 PGAM1 ARL8B YWHAB ITGA6 MMUT CD2AP XPNPEP2 TJP1 PPME1 ALDOC AP2B1 PDIA5 MCM2 CNN3 TPM2 KRT1 GM2A TXNDC17 SUSD2 FEN1 EZR SUN2 DSG2 LASP1 SERPINB5 SUCLA2 ENPEP FMC1-LUC7L2 KRT7 NLRP5 SLC25A6 OCM GSTP1 NUTF2 GAPDH CGN LARP7 NHERF1 NIFK SLC25A31 ANP32A GNS FAM169A TMEM126A PPT1 CPSF7 ACSL5 ACCSL UCHL1 HYOU1 TLN1 PC PBDC1 UBA2 LGALS4 FASN IDH2 IPO5 RPL22 ATP1A1 CD81 PITPNA EEF2 ITPK1 EPPK1 TMX2 RNH1 STK24 SCN2A PIN1 HADHA CPSF6 SRRM2 STAT3 UPF1 MYCBP DTYMK COBLL1 CEMIP CIAPIN1 DDX27 OXSR1 TES GLOD4 MCM6 S100A14 PPA1 PRPF8 SNRPD2 CBX5 DBNL ACP5 DSTN RMDN3 RPIA GARS1 CSE1L AHCTF1 LGALS1 NASP ADSL MCM7 SAE1 VAPB RMDN1 TGM1 SLC25A4 GDAP2 GPD1L HNRNPUL2 ARPC3 HSD17B12 LUZP1 PNP MAPRE1 S100A16 AFG3L2 LSM14B PARL NUMA1 GPCPD1 RPL13 HEXA HBB TMEM106A PKP2 UGGT2 PDLIM1 PFN1 TOMM22 ALAD ACTN1 AHSA1 TCOF1 NIF3L1 FSD1 RTF1 CAPZA2 TJP2 STMN1 FLNA PRPF6 PSIP1 TALDO1 CDH1 PTGR2 PCNA NIPSNAP1 G6PD CAPG MOV10 DECR1 GRB2 HTATIP2 DCPS NUDT5 SUPT5H NHLRC3 SLC25A13 DHX15 LZIC KRT2 AHCY MICOS13 CLGN CNPY2 CALD1 PITPNB ARMC10 VDAC3 YWHAQ AP2A1 NMT1 ARHGAP18 S100B ACLY LAMP1 OOEP CAP1 HSPA2 PTCD3 CMPK1 MIF PHB1 SNX1 SLC1A1 WASHC5 IMMT SRI WASHC4 UBA1 SORD SNX9 SFXN4 ACTB HSPA5 DDX19B NLRP13 MSH2 PFDN5 PFDN6 RAB5B TFRC CHCHD3 EPS15L1 RANBP2 KPNA3 DYNLRB1 SYPL1 PABPC1 NARS1 TBCB TXNRD1 ACADM PLD3 APOA1 ZP2 PDXP CKAP5 RBMX TUFM MRPS18B ALDH7A1 RPS5 RPS21 F2 ARG2 PUDP IDH1 IDI1 ANXA1 GOLGA2 SNW1 SRP72 DDT PCBP1 WARS1 TPM3 HSP90AB1 PSMD9 GLRX MYH9 CACYBP HSPA9 CRYZ SGTA SEPHS1 POF1B PPID SLC25A22 RPS6KA1 OCIAD1 RARRES1 TMEM43 RAB9A
